Paper: PMC7078569
Source: Rummagene, which extracts columns of genes from supplementary tables. Genes are given as human symbols even where the study used another organism, and not in the table's order.

Column: main.nxml--Formulation
Caption: Minimal water sorption was observed for all the prepared DMP film formulations (**Table 3**)  Weight variation, content uniformity, water sorption, in vitro disintegration time, and surface pH of domperidone oral films(%)F1F2F3F4F5F6F7F8F9F10
Genes (8): ATP5PF, F10, F2, F3, F5, F7, F8, F9
